Paper: PMC7265644
Gene lists read by software from the paper's tables and supplementary files (Rummagene). Names were converted to human gene symbols, whatever the organism studied; row order is not kept.

Column: 13059_2020_2047_MOESM1_ESM.xlsx-Supplementary_Table_S3-Unnamed_1
Caption: In total, the number of homozygous sites in PGP**1**  Additional file 1:Tables S1, S2, and S3
Genes (237): CRIP2, FOXO6, CNTNAP3, FAM186A, VN1R5, ARL17B, BSG, PRSS48, TYW1B, DNAJC28, LHX5, MUC6, OR51Q1, ITIH6, GOLGA6L10, CD200R1L, RELN, MUC5B, TEX44, DRC11L, LGALS9C, KRTAP19-6, OR5K4, H2AC18, MEF2B, BLNK, LAPTM4B, NT5C1A, KIR2DS4, PAX5, HLA-DRB1, ZNF80, MPHOSPH10, SAGE1, KRT83, GOLGA6L1, FCGR1A, TSPY4, HLA-B, LOC105377805, RSPH1, PRAMEF26, PCDHGA8, USP17L13, PGPEP1L, EEF2KMT, LOC107987020, GNRH2, MBD3L5, PRB4, OR4L1, CYBRD1, SBF1, NBPF26, ZNF598, MYORG, MUC21, ADAMTSL3, CLIC6, OR1B1, ZFP41, TRIM49D1, GCNT7, TAS2R43, ALDOB, MROH5, PIEZO1, ADAMTS7, MACF1, SBK2, CR1, SHLD2, TTC34, OR52B4, CELSR2, TUBA3C, GPR33, PRG4, METTL5, NRDE2, MYCBP2, MS4A14, SMPD4, NBPF20, UNC5A, KLHL23, GOLGA6L2, EPPK1, SPATA31A1, LOC101929601, MLPH, CT47A8, AKAP3, OR2C1, MUC2, SORD, PLCH1, NBPF8, COL15A1, OR6C1, TRIM64, MUC12, RRBP1, IFT52, KRTAP4-3, PABPC1L2B, CDH15, OR10X1, CT47A7, KIR2DL3, CDCP1, TPTE, PROZ, VPS33A, OR2L8, TPSD1, CD177, GOLGA6L6, SLC9A3, ITGA9, PPP6R2, KRTAP4-1, MUC8, CT45A7, CAB39L, TJP3, LOC107987269, LOC107984876, TMEM242, RRAS2, RASA3, RNF38, ACADSB, LOC102724197, SPDYE3, BORCS8-MEF2B, PHOX2B, SHC2, FRMD4A, MEIOB, OR3A2, MUC19, NLRP8, VCY1B, PTCHD3, PNPLA8, POTEI, ZFP14, TCAF2, COL6A2, MAPK8IP3, PARP10, TCEAL6, POM121, CBS, ARHGAP39, PKD1, DMBT1, OR5AR1, AQP12B, MAGEE2, OR2B11, ZNF658, HRNR, GRK1, OR13C5, DAZ3, MUC20, OR2A7, PRR21, AKAP17A, DEFB126, CT47A2, OLA1, MED16, PNPLA7, PNLIPRP2, ZNF512B, HSF2BP, ARMCX4, PVRIG, ARHGEF18, SLC22A31, CACNA1H, NBPF12, OR2T35, KRTAP10-6, MMP16, OR8K1, PAM16, CRLF3, TOPAZ1, FUT2, KRT17, LOC107983989, LOC100652777, SLC6A12, GPATCH4, TBC1D3B, DNAH17, MSR1, NBPF1, DUX4, CDCP2, GOLGA6L9, MUC4, OR2F1, LPL, KIR3DL1, CLDN5, POLR2A, OR13C2, RHCE, ACOT1, MICA, MUC16, TP53TG3D, NBPF10, CTRB1, ZNF117, CT47A5, NOC4L, RANBP2, RCC1L, VSIG10L, SCN11A, OR4N4, LPA, DHRS4L2, NRCAM, AAAS, PRR20B, LOC107985149, H2BW2, SHANK3, KRTAP4-8, FLG
